Paper: PMC6065213
Gene lists read by software from the paper's tables and supplementary files (Rummagene). Names were converted to human gene symbols, whatever the organism studied; row order is not kept.

Column: fpsyt-09-00334.nxml--Unnamed_0
Caption: MDD, anxiety (including panic disorders), schizophrenia, bipolar disorder, the attention deficit–hyperactivity syndrome (36). Table **1**  Associations shown in meta-analyses between DDs and polymorphic variants of the genes linked to the exchange of monoamine neuromediators*DRD4HTR1AMAOAPCLOSLC6A3 or DAT1SLC6A4 or 5-HTTTPH2
Genes (5): DRD4, HTR1A, MAOA, PCLO, TPH2

Column: fpsyt-09-00334.nxml--Gene
Genes (18): ACE, ADCY9, APOE, CHST11, DNAJB2, EHD3, FREM3, GNB3, HS6ST3, ITPR1, KLHL29, LHFPL2, MTHFR, PHACTR3, PTPRR, SLC25A21, UGT2A1, VGLL4
